Gene lists read by software from the paper's tables and supplementary files (Rummagene). Names were converted to human gene symbols, whatever the organism studied; row order is not kept.

Genes (6): MMP7, MMP9, MMP10, MMP3, MMP13, MMP12
Column: cancers-06-00396.nxml--Symbol
Caption: cell carcinoma cases (53 primary and 22 matching normal tissues) by genome-wide transcriptomic profiles (**Table 4**)  Up-regulated MMP genes in HNSCC cases as compared to normal tissues. Adapted from ref. [15] with modification. Cutoff: Fold increased >2.0MMP-1MMP-10MMP-3MMP-12MMP-9MMP-13MMP-7MMP-11

Paper: PMC3980592
